Source: Rummagene, which extracts columns of genes from supplementary tables. Genes are given as human symbols even where the study used another organism, and not in the table's order.

Genes (57): GIMAP5 TIGIT TNFRSF18 IL2RA TMIGD2 IL2 TRAF3IP3 SIT1 CD3E STK17B CD247 CXCR6 PDCD1 CD6 PTPN22 BCL11B PTPRCAP FYN CD2 CAMK4 CCR6 CD7 CD27 MAF CD3G SPOCK2 CD28 RUNX3 IL7R IKZF2 RASGRP1 LCK B3GALT2 ETS1 BATF SLAMF1 SIRPG SKAP1 CD40LG CTLA4 CD96 PTPN7 LTB CORO1A ICOS IL2RG IL32 ITK TNFRSF4 ZC3H12D GIMAP7 MATR3 ACAP1 CD3D IL2RB PBX4 TNFRSF25
Column: DataSheet_1.pdf-14-Unnamed_2; DataSheet_1.pdf-15-Unnamed_2
Caption: Bead Kit (Invitrogen, Cat# A10346). The compensation matrix was calculated using FACS Diva ( **Figure S1**)  Click here for additional data file

Paper: PMC10282999
